Source: Rummagene, which extracts columns of genes from supplementary tables. Genes are given as human symbols even where the study used another organism, and not in the table's order.

Genes (1397): PSAP, SRP19, PIM3, ENO1, HM13, RNF181, CEBPD, ITGB2, H2AZ1, ALKBH7, HLA-C, ELANE, ZYX, NDUFA11, BTF3, RAB8B, COX6A1, PARVG, ECE1, PGD, NHERF1, HLA-DRB1, TMSB4X, CHURC1, MYDGF, EIF2AK2, APOC1, PSMB10, CDA, LRRFIP1, XAF1, PHF21A, TNFRSF1A, MEF2C, ITPR2, MAN2B1, HSP90AB1, PRRC2B, CTSD, SIPA1L1, MAPK14, NAGK, NUP58, RPA3, PACSIN2, NDUFB1, CEP170, TNS3, HNRNPA2B1, TYMP, MTMR14, LILRB1, TNFSF13, KRTCAP2, FHL3, FNDC3A, LRMDA, FTL, DOCK11, FNDC3B, SAT2, UQCRB, FGR, FERMT3, RPS27L, TOP1, PHYKPL, MAP3K8, TUBGCP2, LGALS2, MCM3AP, LTB, PTAFR, UNC93B1, SERF2, RNF130, ADSS2, ALDOA, ADGRE5, ADAM10, RPL5, CKS1B, MEGF9, PPP4R2, SETD2, IGFBP7, AKNA, RC3H1, DEFA4, JARID2, ABHD5, POLR2A, ANTXR2, DPYSL2, LILRA5, ACIN1, PPDPF, PAN3, TCF12, RNF213, ATP6V0A1, NME4, MT-ND4L, PLXDC2, EIF4B, RPLP2, LSM3, SNX29, AGTRAP, RNASEK, RPS6, CNPY2, FRG1, STAT3, COX16, UVRAG, HNRNPA1, MYO9B, PARP9, SURF4, HTT, MPO, REEP4, CLINT1, PRELID1, RPL27A, SIK3, GNPTG, RHBDF2, S100A10, HERC2, IRAK3, CHD1, SRSF4, CSNK1D, CLEC12A, EHD4, RANBP1, DEK, FCHSD2, MT1X, CBL, EIF4A2, BACC1, PPBP, EIF3H, NFIL3, PRRC2C, SYK, YTHDC1, HERC5, MACF1, COX7A2L, ATP5MJ, PFDN4, COX5B, ITM2B, MAP7D1, ETV6, SRSF3, ARHGDIA, HP1BP3, CD52, SCAMP2, MTARC1, ANPEP, STXBP2, GNB2, EZR, BLOC1S6, HK3, STMN1, RBM39, GSTP1, ZNF106, CSTA, GASK1B, SLC25A24, DTX3L, PHB2, RASSF2, SDCBP, LCP2, BHLHE40, AATF, LYZ, ARRDC1, ANP32A, ATAD2B, PELI1, ASGR2, AGTPBP1, ZSWIM6, SP100, RPL24, SLC43A2, DYNC1H1, GNG10, MDM2, TGFBR2, RPL10, MBP, REL, IL27RA, DCTN1, CBR1, MICAL1, FXYD5, PCBP2, SERPINB1, CD163, PTCH2, HLA-DRA, PLP2, PAK2, TOP2A, RCOR1, AHNAK, PHF3, ARLN, HMGB1, RPS3A, CDK5RAP3, MRPL1, TGFBI, RPL23, DPM3, RETN, CDC42SE1, LITAF, RPS11, RBM3, RHOB, MYO5A, TMOD3, P4HB, PSMA2, JAK1, ARL8B, KMT2D, CHD3, DYNC1I2, RPL22, RAB5IF, JAK2, ANO6, OSCAR, CD86, FBP1, CREG1, RPL3, NDUFS4, IGFLR1, PIEZO1, OGFRL1, GLTP, TCEAL8, WASF2, CD3G, PSMA1, GABARAPL1, COX7C, HNRNPU, ALDH1A1, RACK1, NAP1L1, HLA-F, USP15, AP3B1, STIM1, TOM1, PRKCD, HLA-DPA1, CALM3, RPN1, ATXN1, PXN, NADK, WAS, BRI3, IFNGR1, IL18, TCIRG1, QSOX1, GSTK1, EMG1, CALM1, TSPO, RENBP, OAS3, UIMC1, PSMB9, RAPGEF1, H2AC6, JMJD1C, ACAT1, HBA2, PFKFB3, DOCK2, GMIP, ARSA, MRPL55, IMPDH1, IL6ST, PLOD1, PPP3CA, DAP, CAPN7, DNAJC4, LPGAT1, TMEM176B, PADI4, USF2, RIOK3, AMPD2, NEU1, MLX, CUX1, PARK7, NINJ1, COX4I1, UBA52, RABAC1, PRTN3, SP3, CST7, GRB2, SEC13, TP53I3, NIN, RPS10, HPCAL1, SLC11A1, MAP1LC3B, UQCRQ, MPV17, NEK7, TMEM154, LRPAP1, TRPS1, GBP1, PHC2, GIMAP4, ACTB, POLR2J, TPD52L2, RPS16, BLVRB, NBPF10, HNRNPDL, APPL1, PSTPIP1, PLEKHM1, CCDC88B, COMMD3, MZB1, PFDN5, NBPF14, RPS24, TLK1, DNAJC15, MGST1, PNISR, ELOF1, TM9SF2, LAP3, FOS, G0S2, SYNE2, CFL1, TMED10, PTPRJ, VIM, BACH1, RILPL2, BSG, RGS14, PSMA4, NDUFS7, GRIPAP1, EVI2A, HCST, DONSON, RPS26, AK1, EIF3M, RPS4Y1, PAFAH1B1, XPO1, AP3D1, HLA-DQA2, DOCK8, ZEB2, IRF7, SLC12A9, PTTG1, HIGD2A, RPS29, MT-ND1, PSMA6, TCEA1, GAK, CALR, TUBB4B, TLR2, SLC2A3, RPL22L1, ETFB, EP300, PTTG1IP, REXO2, DHRS4, CLTC, GSAP, ROMO1, LY6E, TCL1A, ARMH1, ADAR, PDIA3, ADD3, RTL8C, RPN2, CD46, CLIC3, USP4, H1-10, SASH3, CDK2AP2, CD9, ZDHHC20, CDKN2D, RPL36A, USP22, ARL2, CANX, SOD2, COTL1, ELOVL1, CSF3R, PLSCR1, HSD17B11, BIRC6, ACSL1, ETS2, SH3BP5, SERP1, COXFA4, TMA7, MTCH1, FOXO3, SNRPB2, TXNDC17, ATP5MC1, VPS36, FOLR3, POMP, OAS1, CORO1B, RPS5, C19orf38, DDT, LMNB1, HSP90B1, ATP6V1B2, RPL27, RRBP1, ABR, OGFR, VCL, XPO6, SPCS3, CHMP4A, MRPL12, CALM2, ITCH, CYTH1, IRF1, BST1, HGS, MYO15B, GRINA, PHF5A, CSGALNACT2, RBMX, MAP2K1, SAMSN1, GBP5, MTMR3, GLIPR2, APOBEC3A, BANF1, MYL6, TTC7A, LRRK2, FGD3, IFIT3, SPG11, CNN2, MIF, NRGN, RAC1, POLR2E, ILK, CDKN1A, HLA-B, FCGR1A, CDC20, POLE4, UBE2D1, SF3B2, RHOG, HAUS4, PKM, SYF2, AZU1, AIP, MIDN, PICALM, EIF4G1, TMEM258, DUSP2, HRH2, CALHM6, ZC3HAV1, MRPS33, MYH9, TIPE2, CHD2, BLVRA, TRAPPC6A, NDFIP1, FBXL5, TMEM14C, MCL1, CTSB, RGS19, SPAG9, IL1R2, COX8A, GNA13, ACTG1, SLC8A1, APLP2, NFIC, MPG, ATG16L2, PI4KA, RPL11, IL17RA, FAM178B, RUNX1, CKS2, NOP53, RPL39, CIMAP1B, KDM5A, TKT, JUN, SPI1, TYROBP, NDUFC2, ATP5MC2, FUOM, EEF1A1, NDUFB9, PMF1, HMGXB3, BTG2, SRA1, CSKMT, HLA-E, ATP13A1, SNRPE, LYST, IFITM2, CD14, CD74, ATP6V0C, TMX4, ARHGAP15, LCP1, HSPA4, TUBB, TNKS2, RPL26, PPP1R15A, LILRB2, KDM2A, GPX1, TCF25, RAC2, HIF1A, RBL2, IL10RA, MT-ATP8, SELPLG, ADIPOR1, PRDX5, MARCKS, CLASP2, ECH1, DIAPH2, SIPA1, HUWE1, VAMP5, HBA1, ITGA4, MRPS5, TRIM25, NFKBIZ, DEFA3, GALK1, OSTF1, THBS1, HCLS1, SLC25A39, SRGN, LLPH, DHRS4L2, CRTAP, PNPLA2, RPL34, DMXL2, FKBP1A, MT-ND3, STAT2, DDX60L, ASAH1, SGMS1, NFKB2, TMEM165, STAT6, MBOAT7, GSR, UBAC2, CTSG, APP, SEC31A, EIF3L, MYL12A, FKBP5, STX10, TSC22D4, UTY, PCLAF, DNM2, CCR2, NME2, CD63, GADD45GIP1, PPP1R18, RPL15, IGSF6, EPSTI1, STK10, SMCHD1, FURIN, DYNLL1, PSMB8, GPSM3, MYL4, AP1G1, APOBR, ATXN2L, NAA10, TMED5, IFITM1, SUMO1, SMG1, PPP1R9B, RPS27A, SPEN, PDE4B, MT-CO1, ATP6AP1, CD36, RNF144B, ATP6V1F, ATP5IF1, RPS3, RNF135, GRN, LAT2, TMPO, MPC2, FLII, AP1S2, TALDO1, PTP4A2, IFNGR2, CTSA, FLOT1, LILRB3, HMGN3, FOSB, SRRM2, JCHAIN, SNRNP200, MANBA, UBXN4, PRKAR1A, NDUFB8, ATP5F1B, DOCK10, MPP7, SIRAL2, RARA, CEMIP2, ROCK1, PTK2B, GCA, RPS18, SVIP, CYBC1, KMT2C, PTPRE, EMD, RELB, CWF19L2, LAPTM5, VPS13B, TBCB, RPL32, CLIC1, FAU, IFI44L, CREBBP, FLNA, IGF2R, RBP7, MRPL52, NUMB, GZMH, MRPL23, GAB2, BCKDK, ASPH, FNBP4, EGR1, PARP8, SYAP1, TAP1, NFAM1, NLRP3, DENND3, MLF2, AFG3L2, S100A11, HLA-DMA, MTLN, PLIN2, ARRB2, ARPC4, RAB7A, GYPA, ATP5ME, PTPN1, CD3E, DIAPH1, RPL13, PARP12, TMED4, SLC25A6, MON2, NEDD8, BEST1, HBM, EIF3J, ERICH1, CCNH, ANXA2, HLA-DPB1, FES, DDOST, ST3GAL1, RAB1B, SPIDR, MRPL34, POLR2L, PLBD1, PSMC3, HCFC1, TXNIP, FCN1, ATG7, RPIA, MT-ND4, SRPK2, RNF10, IL6R, RPL7, DIP2B, GZMA, AFF4, ACAP2, H4C3, POLD4, SORL1, ATF7IP, BLTP2, PRPF8, MICU1, AGFG1, AHR, SAT1, RAB14, SMIM29, ARPC5, NAIP, FCGR3A, ERH, LONP2, SNX27, SEC14L1, B4GALT1, ADK, TRMT1, NUCB1, EREG, LRRFIP2, DGKZ, DOK3, MT-CO3, GRK2, BORCS7, NDUFV3, DNAJC3, PABPC1, EML4, ARHGAP45, PSMA7, S100A9, PLXNB2, CDC42EP3, NADSYN1, CSTB, PPIF, ATP9B, ARIH1, AHSP, MGAT1, DUSP1, ITGAX, PLD3, COLGALT1, ME2, CD81, HBD, CAMKK2, PFN1, HEMGN, ARL4A, UTRN, SH3TC1, TXN, RPSA, KLRB1, CPD, SMAP2, IFI6, TPR, USP3, TBCA, METAP2, TRABD, EXOC4, CAPN2, PIK3R1, SRPRA, LARP7, RPL38, AOAH, SOD1, CFLAR, ANXA1, ZDHHC7, DPY30, SERINC5, PLEKHO1, VCAN, SLC3A2, CAPG, STAB1, UROD, SNX1, NPEPPS, OS9, CNDP2, RB1, MVP, DDIT4, CASC3, WDR1, CA2, MAT2A, ELF2, DYM, NLRC5, RPL31, NDUFA13, RPL13A, RPS25, CAPRIN1, SLC20A1, CRIP1, AP5B1, RPL30, CA1, KLF10, SYNRG, RPS21, BNIP3L, MICOS10, TNFAIP3, PSTPIP2, SPN, RPS17, ACTN4, EPB42, KDELR1, ISG15, H2AJ, TNFAIP2, SAFB, TLE4, MFSD1, TET2, MYO1G, ABHD2, SVIL, IPMK, MT2A, RAB2A, TESC, UBXN1, RNH1, TBC1D14, AGPAT2, RPL23A, GSK3B, CD99, BTAF1, HNRNPM, SKP1, PKN2, TMBIM4, PLEC, VAMP2, RNASE1, ADAM9, THOC7, KLF1, STAT1, PPM1M, HBG2, ZZEF1, JAML, LGALS1, NBEAL2, RNF216, PIK3R5, SLC75A1, FKBP15, TMEM205, CSNK2B, TSPAN14, BLTP1, HNRNPF, AMD1, EVI2B, STK17B, HK1, RNPC3, IGLL1, ESD, RNF24, PLAAT3, TMEM259, LTBR, SNRPD1, BST2, SYNE1, SHISA5, CD300E, KLF6, IER2, TMEM179B, JOSD2, ARHGEF1, TRIM14, MLEC, PTPRC, ARHGAP4, FLT3, TRPC4AP, TNFRSF1B, MT1E, ZFP36, ARL6IP4, PER1, LSM5, ZC3H18, TMEM176A, NEK9, TIMM13, KCNAB2, RPS4X, CTDSP1, CDKN1B, ADPGK, RHOA, PREX1, ARHGAP27, TPM3, NDUFA6, CIRBP, TRIM22, TAPBP, PRDX2, ANKRD10, SRGAP2, SND1, UBE3A, DNASE2, CLU, F8A1, TLE5, ANXA5, MX1, NACC2, YWHAZ, IFI44, RAF1, RBM47, SSH2, ZNFX1, NUP214, LGALS9, MT-CYB, PRRC2A, PSMC1, PLCB2, FBXO6, CCDC69, SAMHD1, CD55, TNNT1, CD151, GABARAP, OVCA2, RPL21, CAST, NME1, APBB1IP, TAGLN2, AKIRIN2, RPS2, GNLY, YBX1, SCO2, PYCARD, LILRA2, GM2A, RAP1B, CST3, GYPB, MSRB1, TMEM107, ATP5PD, CHIC2, PSMB7, NDUFAF8, SMARCD3, RESF1, SENP6, SYNGR2, H1-0, SPTAN1, RPS27, SQSTM1, NCF2, B2M, RAB11FIP1, UBE2L6, CNBP, IL32, PTPN6, ARL6IP1, RPL17, DENND1A, MRTFA, CD79A, HPS1, SMAP1, ARPC3, STK38, RPL10A, TOLLIP, SEMA4A, HCFC1R1, ERLEC1, TYK2, UBXN11, CDC37, PTMS, PLAC8, SHKBP1, UPP1, MIER1, VPS29, PABPC4, NDUFA9, DOCK5, RAB13, THEMIS2, DSTN, RAB24, IFI35, SH3BP1, CENPF, NUDT16, RAB31, SPINT1, ATP5PO, PECAM1, SULT1A1, GNS, SUPT6H, TBC1D5, GUSB, S100A6, SCLT1, NAMPT, RIN3, TMED9, PPFIA1, HBB, NFE2L2, ADAM8, ARHGAP26, KAT8, PPP1R12A, TNRC18, CYTIP, CTSH, NCOR2, RPL35A, HSD17B4, LCN2, SPTLC2, HMBS, DSE, GLUL, H1-4, RPL8, UQCR10, EIF1AX, ALOX5, AVL9, SLA, ST8SIA4, ARHGEF2, CHST11, NUP98, KDM6B, TPT1, DGKD, LRP1, AKAP13, RHOC, CD79B, RPS20, CYBB, ANKRD44, RIC1, R3HDM4, RPL7A, OSBPL9, MAP3K2, CIAO1, TGOLN2, PILRA, RPS8, UBAP1, MXD1, CD300C, TMEM167A, YIF1B, AREG, CBX3, TSC22D3, EIF3E, NFKBIA, RSL24D1, MS4A7, PLXNC1, CD48, SYNGR1, MTDH, HLA-DQB1, MAPK8IP3, EIF2S2, RIPK2, LPP, PTMA, ANAPC11, NAPA, ITPK1, PAK1, EIF4G3, NRDC, SPPL2A, TNFRSF14, SBF2, GAA, YY1AP1, RBM33, GAPDH, MX2, YWHAB, ID2, BIN2, JAZF1, SELENOW, CD68, PIK3CD, SLC38A10, ACTR3, LDHB, COA6, CALCOCO2, UBR4, NSD1, SEPTIN7, TOMM7, MYO1F, HCK, PSMD9, SLC4A1, RBCK1, MINK1, SOCS3, CAMP, MT1F, PPT1, GPCPD1, ARAP1, RPL14, HDLBP, CCL3, EMILIN2, PARP14, ELMO1, PLEK, NCF4, VCP, C5AR1, LILRB4, UROS, COMT, RNF149, EIF1AY, LAMTOR1, TLE3, NICOL1, SEC61A1, LST1, NDEL1, KANSL1, CD300A, ALAS2, NPM1, FAM50A, SNX6, CR1, DDX17, FBL, F13A1, AKR1A1, MT-ND2, TBC1D22A, IQSEC1, GLG1, RRP12, NUDT1, SP1, NABP1, ARF5, HIPK2, CASP4, SDF4, SH3BGRL3, PLAUR, NAAA, FPR1, TLN1, GYPC, FAM174C, EIF5B, COPA, C18orf32, HLA-DRB5, MAML2, SCARB2, TMBIM1, VSIR, S100A8, PPIA, GNAI2, RPL4, RPL35, CPPED1, LGALS3, MED15, SMIM1, CLCN7, ACTN1, TUBA1B, ITGB1, PPIB, RALGAPA2, TMSB10, RPL6, ASGR1, RAB10, OASL, ARHGAP30, IFITM3, POU2F2, RPS15, MED13L, CLTA, CYP27A1, ZFAND3, RPL9, CIAO2B, LYRM4, TBC1D9B, OGDH, ITGAM, DDX5, EEF1B2, ZFP36L2, SH3KBP1, CD59, RPS15A, OAS2, APAF1, USP48, TRA2B, NDUFA1, FOXN2, MYD88, VPREB3, VPS4B, HLX, FCGR2A, RPS19, TPM4, CAPZB, NOTCH2, TBXAS1, TMEM219, GNG5, UBB, S100P, HBQ1, PPP2R1A, VTI1A, ARF1, HNRNPUL1, RPL28, RPL37A, EEF1D, DPYD, LIMD2, RNASE6, CCL5, MAML3, NPL, TWF2, ARHGAP9, RPS14, CHD4, SLC25A37, MPP1, MAP3K3, FAM133B, VMP1, RPL18A, SEC62, RPL19, LDLR, JUNB, OTUB1, PYGL
Column: 41591_2025_3623_MOESM3_ESM.xlsx-Supplementary_Table5-Unnamed_47

Genes (2272): NCOA3, ASPH, CDC42SE2, GHITM, RASA1, ITPK1, HELZ, NDUFB8, FOCAD, SIK2, BAZ1B, CIMAP1B, ADCY9, MRTFA, CDV3, PPIA, RPS16, NCOA7, ZBTB20, AFTPH, GMFG, CAMK2D, TUFM, ZYX, DNAJA1, MPO, UTY, ATG7, CD82, SLC8A1, NIPSNAP2, NR4A1, CSGALNACT2, SORBS3, WDR26, CEBPZ, OSCAR, IL17RA, TBCK, MAP3K2, PCLAF, ATF7IP, ELP4, KPNA4, KCNAB2, PITPNA, FAR1, SEC24D, RANBP1, ZNF800, USP6NL, TBCA, FBXL20, KDM7A, RANBP2, DEFA3, IL18, ADD3, DIS3L2, RASSF5, STAT2, ALYREF, PNRC1, RPL6, LDLRAD4, STXBP2, MTHFD2, LAMP2, NFATC2IP, ATR, AHCTF1, ACTR2, MAN2B1, JUP, SMARCC1, CAMKMT, ADSS2, DICER1, GNA12, SLC25A6, SLC25A39, ARCN1, CRTAP, RPS8, VPS4B, COX16, HTT, HNRNPD, FHIT, USP47, BTF3, PHC3, MICOS13, TPCN1, PHB2, WAS, PRDX2, PIKFYVE, PDS5B, LRRC8C, HIGD2A, MOB1A, ANKIB1, NDUFS5, DDX17, SH3BP5, PRKCB, GOLPH3, TST, TSC22D2, RNF216, MGAT1, PARK7, FCER1A, KLF12, NME4, RNF19A, MT1G, COX7C, TMEM70, SFMBT2, PLCL2, CDK17, PLAUR, RPS15, SYAP1, H1-4, USP3, MYO9B, ATP5PO, MT-ND4, SNX6, RPL39, ATP5F1A, YME1L1, NLK, CYRIB, FSCN1, USP34, NF1, CLEC16A, IL2RG, PLEKHA5, OGDH, KAT2B, AOPEP, ZNF592, MAP4K5, NUMA1, EPSTI1, SVIL, RPS24, NDUFA11, NSMCE2, PFDN5, AFG3L2, YIF1B, RPL13A, ABCC1, CLSPN, LAMTOR5, DDHD1, LY86, APOL6, ADPGK, ZZEF1, PTPRE, UVRAG, NSF, ARHGAP26, SCLT1, C12orf57, LY75, SIK3, CSF3R, TUBB4B, PDE4D, RNF111, GBP5, SETX, TMED5, EPB41, HERC2, AMPD2, MCPH1, HSP90B1, CHD2, HIGD1A, YTHDF3, FAM120B, PFDN4, CTSZ, ASAP1, DTX3L, R3HDM1, BAZ2B, INVS, HEMGN, LUC7L2, AGTRAP, ADAR, ECH1, CSKMT, SAMD8, FRY, HSP90AB1, RELL1, NOP58, VAV3, RPS15A, MICU2, COPA, MON2, COMMD10, ZEB2, MAZ, HMBOX1, SMURF2, SASH3, LRMDA, SAMSN1, IFITM3, EFR3A, ANO6, RUNX1, F8A1, IL1B, NDUFS2, CSNK2B, GYPC, EEF1G, CDK2AP2, PLOD1, EHBP1, CYFIP2, QRICH1, WDR70, WWP2, CBFA2T3, PPP1R12B, ARL2, GNPTAB, ITGAL, ARL8B, UBE2D2, UBE2Q2, BLVRA, MED15, ELANE, ST6GAL1, TRRAP, CDR2, CLASP1, ZNF148, PBRM1, CEP350, HCK, EEIG2, CDKN1B, NSD3, VPREB3, FTO, MX2, KLHL5, SRBD1, GLIPR2, PLAAT3, NCKAP1L, GSR, ITGB1, MRPL12, JUNB, GBP1, ZFHX3, CALU, SIPA1L1, MIDEAS, OPA1, GPATCH2L, TFCP2, APAF1, LRP1, AK1, ZNF292, P4HB, TNFRSF21, ELMO1, CD68, MICAL1, VCAN, PLAA, CPPED1, TMEM170B, VPS13B, VSIR, NLRC5, ZCCHC7, RABGAP1L, AMBRA1, IFITM2, MYL4, NUP214, SLC25A25, NUFIP2, PPP1R18, IGFLR1, RPL5, RPS6KB2, ICAM3, TXN, ZNG1A, BIRC6, ERG28, PARVG, CCNY, HNRNPA1, SERP1, SELENOW, MLEC, UBE2L6, SQOR, HNRNPF, DENND4A, P2RY8, THBS1, CREM, DENND4C, ATP5MF, SYNGR1, INPP5D, LITAF, TRIM26, KDM2A, RPL24, GATAD2B, ZNF267, MSI2, GSK3B, GNPDA1, SOD1, UTRN, CAB39, PPM1B, GSE1, TAF15, PAK2, KLC1, MTMR6, BACH2, TNFAIP2, SERINC1, ZNF331, FGD4, IFITM1, COPS9, NAA10, MDN1, AREG, SP110, PKN2, PTEN, CTSD, MYADM, TAGAP, PPM1L, BTBD1, MTLN, TBC1D22A, VPS13C, VWA8, SMIM26, PXK, RPS3A, CRYBG1, UBB, EFHD2, SEC14L1, SMAP1, RUNX2, OSBPL1A, GGA2, IL3RA, TCERG1, DOCK11, KDM6B, PLCG2, WTAP, UBXN4, MGAT5, CTSH, NSMAF, STIM1, SLC4A1, HLA-DOA, DMXL2, ATP8B4, RICTOR, FOSB, NFKBIA, FLNA, ME2, CIAO2B, PSMC5, MECP2, ATG13, DST, CD300E, IQGAP1, OTULINL, DNAJC3, DNM1L, GNB1, LGALS2, TGOLN2, ZXDC, ELOC, C5AR1, PSMB9, CNN2, RHOC, BUD23, RAB14, S100A11, MEF2A, UCK2, PPP3CA, TENT4B, ASH1L, TRIB1, MAP3K14, RAPGEF6, RNGTT, RPL36A, ANPEP, ANTXR2, SEC23B, DGKD, RCC2, RPL3, SKIL, TNFAIP8, CNDP2, PSEN1, SMIM29, CKS2, OVCA2, STAT4, SIRAL2, PHYKPL, PPBP, EIF3E, MTMR3, MYO1E, PDCD6IP, S100A10, ZNF718, FNDC3B, ERGIC3, TYROBP, RPS4Y1, MAPK1IP1L, RPL27, ITPR2, PIN1, ACAT1, CHD6, FLII, PPP6R3, RB1CC1, CSNK1G2, SEPTIN11, TNFRSF1A, UIMC1, DHRSX, PDXDC1, RPS4X, PER1, GTF3C1, SNX19, EMD, PDE7A, RPL23, TUBA1A, MS4A4E, SAT1, NLRP3, MCFD2, CD93, MTR, PXN, SLFN11, CALM3, LCP2, GMIP, MAML2, SEC24B, BORCS5, RNF169, STK10, GNPTG, KLF6, FMN1, ALPK1, PLBD2, BTG2, STAT1, ZDHHC20, SPOPL, MICU1, CHD4, SERINC5, EIF2AK4, CD79A, TNKS2, ZFP36L1, TAOK1, CHST11, FKBP15, CCDC93, SNX1, EZH2, CHD1, BBX, ITCH, PHF21A, CDK2AP1, TXNDC11, E2F3, USP10, ATP2A2, RPL37, NOTCH2, ARID1B, SMC5, SREBF2, IL6R, TCF4, HGS, SEC31A, SCAF11, DIAPH2, SNX27, ATP5F1B, PYCARD, CHIC2, PARP4, MAP2K1, RCOR1, MSN, ACSL1, KRAS, HBQ1, SLC7A5, SOCS3, PSMC1, ATG5, ZNHIT1, TMEM219, GBF1, HMGN3, NDEL1, MAP4K3, RAB8A, HSD17B4, SCMH1, HNRNPA0, EIF5B, SPTAN1, EPB42, ATP1B1, ARHGAP17, SRSF10, CDC42SE1, FYB1, CALM1, NBDY, ZNFX1, ISG15, CENPP, BRAF, TMEM167A, ANKHD1, MT-ATP6, BACC1, TNNT1, CUX1, UBR5, LARP4B, MT1X, ZMYM2, RPS5, CERS6, KARS1, MPZL1, SLC3A2, TRIR, RPLP2, HUWE1, UBE2Z, TTC17, ETS2, CD109, FERMT3, ARF4, CCL5, ANKRD10, DOCK2, GBE1, HEATR3, ABHD3, BICD2, RIPK1, SINHCAF, HIPK1, GABARAP, PELI1, ZNRF2, QSOX1, FBXL17, CUL3, CYTIP, RAB11FIP1, EP300, RESF1, PRKAG2, LAPTM5, MSH3, EDEM1, WDR7, ARB2A, FOXJ3, ATG16L2, MFSD1, XPR1, NLRP1, TNPO1, MICOS10, CHD3, EPB41L2, PSMB10, MAP3K1, ADAM17, LRBA, GATAD2A, PLEKHM2, SH3BGRL3, ANKRD44, BCAS3, ARHGAP31, TGFBR1, SORL1, MS4A4A, USP22, POLR2L, PLEKHO1, GNAQ, HBB, HSPA5, FOXN3, YARS1, TUBB6, ARHGEF18, CD14, PRRC2C, ZBTB1, NEK9, UROD, HLA-DMA, WDFY1, HMGXB3, PSMA6, EMG1, UQCRC2, CAMK1D, MINK1, GSAP, RPL38, RABGEF1, ARHGEF2, RRBP1, EIF2S2, IFI44L, DIP2B, CSNK1G1, BLOC1S1, MBD2, ANKS1A, APIP, AFF1, SRGAP2, DENND1B, HLA-B, MED13, GRK3, USP7, CARD11, SLC39A10, HEATR5B, FRG1, STX7, CCDC6, RAB5IF, ATP5IF1, PMF1, POM121, RPS27, MTOR, PHACTR1, DPYD, GPR107, PACSIN2, SCAF8, KLF2, ASAH1, CARMIL1, TMPO, EEF2, ANKRD12, IL10RA, PIK3R5, FYN, PEA15, ARHGAP15, RBMX, ZNF804A, SUSD1, PPP1CB, TMEM259, CDK6, HBA2, RETN, SYTL3, CD9, NME1, NUTF2, SLC9A7, SRSF11, LRCH1, FBXO11, FLT3, FNDC3A, APP, MTCH1, HMGN1, RPL15, EIF2AK3, RNF149, STK39, CIITA, TRPS1, CHCHD10, LRRK1, NDUFA13, NUDT16, MCM5, MTDH, RB1, MZT2A, DNAJC1, YY1, APPL1, SOS1, TRMT1, PILRA, DYRK1A, TASOR2, CUL5, ZNF638, SLC9A8, PRRC2A, CDC14A, BORCS7, NDUFB1, LCOR, CDYL, ZFAND5, ZNF217, CD99, TRAPPC9, PPP2R2A, UBE2G1, JOSD1, ETNK1, RPS21, QKI, TNRC6B, CHSY1, SOAT1, SAP30, NEDD9, RIN3, PLCB1, BABAM2, RBBP4, PITPNC1, LPP, MANBA, SRP14, IFI6, FBXO42, ZSWIM6, RPL9, KAT6A, TNFSF10, XAF1, COP1, NCOA1, ATP5F1C, RPRD1A, CTCF, TBXAS1, BARD1, RNF114, SOD2, SPECC1L, TCIRG1, IMMP2L, UBE2D1, PRDM2, PNRC2, ASXL2, CHKA, RNASE6, GAK, CAPN7, RAB31, RILPL2, MAP3K4, CAMP, LILRB1, EIF4G3, KCTD12, TUBGCP2, PLEK, PRRC2B, PECAM1, LYRM4, IER2, SLCO3A1, NFE2L2, RAP1GAP2, B4GALT1, EMILIN2, TNRC18, PFKFB3, SELENOO, MCTP1, RPL37A, PARP9, DEFA4, LARP7, BRI3, SMYD3, PTTG1IP, RPS10, RPS6KA4, BHLHE40, LILRA5, PPP4R3B, RFTN1, YWHAB, PRKACB, UBE2W, HERC4, PLEKHA2, SESN3, KPNA1, ADNP, TAB2, HBD, FOXP1, PCM1, PPP4R3A, H1-0, LCN2, FBXL5, TLE5, IKZF1, ITSN2, LST1, PLXNB2, ADAM28, MCM9, GOLGA4, ATP5MJ, SLC20A1, UBR1, USP25, OXSR1, DCTN4, GNAI2, TCEA1, JPT1, HSPA4, USF1, REV3L, SRPK2, TLK1, VPS54, FPR1, IRF5, IER3, CYBB, TRA2A, SHLD2, DENND1A, NOL7, FUOM, VAMP5, TRIO, SMARCA2, CD86, KLHL2, GZMH, NCOA2, YWHAZ, STX12, WIPF1, NR4A3, FBXW7, TLR2, CHD9, ATP5PF, SELENOF, SPIN1, ADK, HNRNPH2, SPEN, FNIP1, CLASP2, TNFAIP3, DNAJC5, PTK2B, MAP3K3, LMBR1, RPS6KC1, MTHFD1L, SMIM1, AZU1, RAD23B, ZNF652, DAP, FCGR2B, HLA-F, ETFB, WWOX, RNF213, FAU, EIF5A, CCL3, SIPA1, RELB, SUPT3H, BLTP1, TMOD3, ELF2, FCHSD2, TNFSF13, KRTCAP2, TMCC1, NCF2, MNDA, ST8SIA4, EIF2AK2, NT5C2, KMT2C, USP9X, PPP1R16B, COG5, IFNAR2, DOCK10, RNF4, LIMS1, ARHGAP10, MGLL, CYP27A1, RPL30, SYF2, RPL35A, LRRFIP2, PHF11, RPL22L1, CPNE8, ETV6, MCL1, KIF13A, HLA-C, CYSTM1, UBE2K, LYN, PLD3, NFX1, EEF1D, H1-5, VTI1A, CASC3, FGD3, REPS1, ZFC3H1, PPP1R9B, CD79B, TMBIM6, PPP6R2, HSD17B11, SF3A1, SUPT6H, FKBP5, TMEM131, GSTP1, ATXN7, PPP1R12A, PDLIM5, TAF10, MAP1LC3B, WDR33, HPS3, USP24, RPL34, C9orf72, BMP2K, RAB3GAP1, EIF4A1, THOC3, POLR2A, AKNA, PAFAH1B1, PPTC7, S100A4, YY1AP1, ECPAS, SETD5, SRPRA, MAPK14, ITPR1, HMBS, HLA-DRB1, SIL1, PLSCR1, MPP7, RANBP9, ITFG1, PACS1, MX1, CDK13, SELPLG, NBPF14, PIK3AP1, PTP4A2, CTSG, IFIH1, STK4, DNM2, LILRA2, TNKS, CDC50A, KLRB1, REX1BD, LAP3, AOAH, SVIP, FAF1, MYO5A, ANXA2, NBAS, SWAP70, RIPK2, ATP11A, HM13, PIK3R1, EIF3L, DDIT4, TNS3, ZNF609, VIM, SP3, SEC13, PDE4B, CLSTN1, TMBIM4, UBA2, KAT8, EIF3F, PTPN12, GNS, SGK1, RUFY3, INPP5A, HIF1A, CORO1A, UBE4B, ITM2B, NFAT5, RNF10, CDK19, CNBP, COX7A2L, ALOX5, FKBP1A, TM9SF3, CEP170, KDM2B, JMJD1C, MT-CO3, JAK1, C1orf56, TUT7, UBR2, SENP5, RPL10, HLA-DQA1, KPNB1, SPTLC2, ATP5F1D, TPM4, LCP1, KLF1, SEPTIN9, SCFD2, WDPCP, DLG1, SEC61A1, EXOC6, GNG10, FTL, UBE2C, SELENOK, LSM5, ZNF524, POLD4, MZB1, USO1, INO80, MS4A6A, MT-ND4L, PTBP3, SMG7, CBL, ARPC4, ANKRD17, CD300C, PSMC3, FBL, SRRM2, RASSF3, ADAM10, TUT4, SMURF1, NBPF10, CSF1R, ANXA1, FLI1, LYST, CTDNEP1, SESN1, VAMP2, UBASH3B, STK38, HMGN4, PPP1R15B, SDCBP, LPIN2, CNOT4, MYCBP2, APBB1IP, XRN1, ADAM19, TCL1A, DAZAP2, NPEPPS, EZR, AP1G1, SURF4, CD300A, LNPEP, CNPY2, HNRNPUL1, OS9, UBAP1, ABI1, GPD2, FOXN2, GNB2, TIMP2, HBA1, ARHGEF3, KANSL1, NR4A2, TPT1, KLHL24, STK3, NDUFAF8, RLIM, PPARD, ARHGAP25, FAM117B, MARCHF1, CD81, EIF3M, ATP5MC2, KMT2E, FCN1, ULK4, HBM, MCU, STK17B, ATAD2, SCARB2, C1QA, DCTN1, FGR, TRAPPC5, SQSTM1, RASSF4, CDK14, KAT6B, RNF130, CAPG, CRLF3, BCAT1, RAB1A, TNRC6A, HBG2, MED12L, UQCRQ, STAG2, RPS25, TES, ANKRD11, ARPC5, SYNE1, TYMP, NEGR1, SPCS3, BACH1, HLA-DRA, QTGAL, SLC38A10, GPX1, PLXNC1, EVI2A, RPL22, RPL27A, RPS19, UBAC2, RAP1B, JAK2, EPC1, TANK, PSMA4, ATP5MG, ZFYVE16, REL, TBC1D1, CAPRIN1, TRPC4AP, MAP3K5, ERO1B, TCF12, SPPL3, KIF2A, IRAK3, NICOL1, CTDSPL2, IL27RA, BLVRB, ITGA4, KHDRBS1, RAC2, SP100, VMP1, GOLGB1, MIS18BP1, RPS2, FOXK2, STX18, SLC11A1, FARS2, HIVEP1, LPGAT1, EVI2B, RPL8, ATP9B, AKIRIN2, ITGB2, CD52, RPTOR, DSE, SMG1, ELF1, KIF13B, STXBP5, NUMB, CYTH1, RSL24D1, SMG6, AP3B1, CAMKK2, S100A8, RPS18, WDFY2, ELF4, CLTC, ZC3HAV1, DHRS4, TRIP12, DOK1, R3HDM2, TESC, GLUL, SOS2, SERTAD1, NAA25, JARID2, CD2AP, PPIF, GNG2, RNASE1, PTPRC, PRPF40A, HK3, SLC4A7, UMAD1, TM9SF4, CAPZA1, WSB1, H2AC6, NFKB1, ACTR3, NINJ1, H1-10, HIP1, PAN3, CUL4A, ACSL3, SH2B3, SLC39A11, BCL2A1, PDSS2, FOS, HSPB1, ITGAM, BABAM1, BST2, ATP5PB, FBXW11, NEMF, IRF7, NDUFC1, IRF1, EEF1E1, RPRD2, PNPLA2, RPL14, SAFB, ATP5F1E, ITGAX, SSH2, TAMALIN, MBD5, SELENOT, KDM4C, NOP53, AK5, FAM111A, IFI44, ANXA5, CD163, SCAPER, MT-ND2, ATP2C1, IWS1, IRF4, NEK7, DDX21, ZMIZ1, EIF4G2, MAX, PDIA3, KIF1B, KMT2A, PTPN11, FRYL, NEDD8, PHF3, RBM33, SUCO, NUP153, MOB3B, MED13L, TBC1D5, EHMT1, RGS2, CIRBP, CD53, HDLBP, TMEM87A, ERC1, TLN1, RFX2, PPP1R14B, CLCN7, DENND3, INSR, RCOR3, DNPH1, POLE3, THADA, MRPL23, DAPK1, RPL7, USF2, SGK3, ADD1, NCOA4, XPO4, JAK3, HLA-DQB1, EIF3J, STAB1, NSUN2, TPM3, LONRF1, NAP1L1, DUSP1, SEPTIN2, TAF1D, CALM2, PPP3R1, NDUFC2, ARIH1, GRK2, EEF1A1, MT-ND6, IQGAP2, SLC9A9, CCDC91, CORO1C, CCR2, COA8, TMEM165, NDFIP1, DYNC1H1, ARRB1, RPL23A, PHF20, PICALM, NAPA, TET2, RTF2, SFT2D2, SEPTIN7, FOSL2, TET3, UBR4, RACK1, LCORL, GADD45GIP1, RIC1, ARID4B, LYZ, SGMS1, RAB2A, NSD2, IL6ST, OSBPL8, NSD1, ELOB, LAMP1, NFAM1, SERPING1, CFL1, SNX13, ZNF106, ASGR2, LIMD2, CLIC3, TFAM, CALR, SCFD1, CPSF7, SUSD6, GPATCH8, MAN1A1, LDHB, NABP1, RPL21, HOOK3, ADAM9, HLA-E, PARP12, PTAFR, PSME4, ID2, SULT1A1, USP32, IGF2R, TCF25, IFI27, KDELR1, GRB2, COX8A, HGSNAT, RAPGEF2, DISC1, ARL4C, RNF168, NAIP, BNIP3L, MXD1, PLEKHB2, RNF13, NIN, ZBTB35, TAPBP, AATF, PAK1, ARL15, ACTG1, CHMP4A, OXR1, TGFBR2, GNAS, KDM6A, RPL17, RBL2, HNRNPL, PIBF1, CA1, SYK, NAAA, UQCRB, ATP1B3, RALGAPA2, TMED10, PIK3C2A, PTPN1, PARP8, RBM6, ZC3H18, MAP3K8, GLG1, TRAPPC8, EDF1, CDKN1A, ARPC1B, STMP1, PRKCD, PIEZO1, UST, ROCK1, CMIP, AHI1, ATAD2B, PRPF8, TRERF1, POU2F1, GPAT3, ITGA5, AKR1A1, RPS3, MACF1, ETV3, NRF1, PPIB, PRKCH, TLCD4, SENP6, FAM135A, SPIDR, AAK1, SEM1, PHTF2, HIPK3, ATXN1, CACUL1, EGR1, TRIM44, EPS15, OSBPL3, SMIM30, RNF144B, PRKCE, ZGPAT, SF3B2, PLCB2, GTF3A, ATP6V1B2, DENND5A, ASCC3, GNLY, VPS8, MYO15B, GABARAPL1, PHACTR4, CSTPP1, RRP12, SNX3, ACTB, ATP5MC1, GRAMD4, GPCPD1, TBL1X, MPC2, C9orf78, R3HCC1L, RAP1GDS1, COXFA4, NR3C1, RBIS, TEC, GOLM2, SNRPB2, CREB1, GYPA, CTNND1, APOBR, CTBP2, RAD51B, CEP57, EIF3I, TTC39C, SEPTIN6, ARFGEF2, RPL32, NUP58, LTBR, AHR, HERC3, EIF4G1, GYPB, RAF1, UBA52, IPMK, RPSA, APOBEC3A, CD69, YBX1, METRNL, MAPK6, ABL1, RBM39, PCBP2, SUB1, HIPK2, GNG5, HP1BP3, REXO2, MAPRE2, NIBAN1, RIOK3, CRIP1, ATP11B, APC, RNF24, MARCHF6, WDFY4, TFEC, ST3GAL1, SENP7, RAB10, DYNC1I2, G0S2, PLEC, PAPSS1, IL1R2, JAZF1, RALA, GRN, ARPC2, MKLN1, PPP6R1, EHMT2, RNF38, MEGF9, PTTG1, PELI2, ROMO1, MT2A, DOCK5, H2AZ1, MICAL2, TBC1D14, WDR1, RASGEF1B, FAM178B, MAPKAPK2, POMP, POGZ, TRAPPC10, ATP5PD, MAML3, SEL1L3, YTHDC1, MIER1, PSMB1, FCGR2A, HELLS, PRDX1, ELOF1, LATS2, IGLL1, TMEM176B, CCDC88A, SPG11, SLC38A1, JCHAIN, CERT1, ZNF644, SULF2, HDAC8, HERC1, PCED1B, MGST3, GMDS, NAA50, INO80D, DYNLL1, SND1, SLC23A2, BPTF, ARL6IP4, ATXN2L, ZFP91, C18orf32, COA6, NUCB1, ARID5B, EIF4A2, CCDC88C, CHMP2A, GALNT7, PKIB, ARHGAP27, CEP83, CALCOCO2, PTPRJ, AGPAT3, VKORC1, RTRAF, NRIP1, RHOG, PCNX1, BASP1, CACNA2D3, HCST, IFNGR1, ARMH3, RUNX3, SSBP2, TMEM131L, TM9SF2, SCAF4, TOMM7, SFSWAP, STX16, RPS17, SETD2, TRAF3, SLC25A24, SPECC1, STAT3, WDR43, NR2C2, RPL4, VPS41, C1orf21, HDAC9, EFCAB14, HRH2, NFKB2, RELCH, SLC41A2, PTBP2, STRN3, PI4KA, PRIM2, PARP14, HPS5, AGTPBP1, TRAPPC11, SRP54, GZMA, LILRB2, SBF2, CNTLN, ICE1, CD164, PJA2, MAPK8IP3, F13A1, ACIN1, SMCHD1, ARHGAP4, TNFRSF10B, CANX, RPS29, RAB8B, CENPC, MALT1, AKAP13, CSTB, OGT, RPL26, TACC1, SUMF1, PUM1, IFI16, FLOT1, DONSON, TRAK1, UBE3A, TCEAL8, RPS26, RYBP, MAP3K20, TENT2, SMARCA5, LRRFIP1, TOMM5, HAUS4, DCAF1, COMT, MAPKAP1, DNMT1, WASHC4, TAOK3, PITPNB, CNTRL, KDM3B, SLC25A13, METTL26, HAVCR2, LSM12, RASA2, SNRPG, CASP4, PDZD8, TMEM14C, SRSF4, ELOVL1, ATP5MC3, IMPA2, ADGRE2, RERE, LSM3, AP3S2, JUND, RPS11, ACBD6, ARHGEF1, IQSEC1, PBX3, VPS36, BTBD9, MAN1A2, SAMHD1, RPS14, ARFGAP3, SMAD3, CREG1, EXOC4, RPS27A, CD3D, ADA2, SLC20A2, CCNH, RHOA, AHNAK, NHERF1, CEBPD, XYLT1, MYD88, SLC2A3, USP9Y, MAT2A, GPI, SSR4, METAP2, PTMS, NUP210, CSTA, USP15, TMED4, RAB11A, ZNF710, TBL1XR1, TAP1, ZNF407, LY6E, LRRK2, PLXDC2, RPL29, GAB2, ACSL4, PRDM1, MAP4, ESYT2, MT-ATP8, TPK1, AHSP, TOPBP1, PPP1R15A, SIPA1L3, RPN2, ACACA, GATA1, CYBA, RFX7, CCNT2, BID, SNRNP200, PHLPP1, MIMS2, MAP2K5, MBNL2, CD59, SCAMP2, GRINA, AFF3, BLOC1S6, CDKAL1, HERC5, SH3KBP1, COLGALT1, TP53I13, PDS5A, CAST, FNBP1, POLE4, EP400, PHACTR2, HECTD1, RPS6KA3, SYNGR2, BNIP2, RFX3, BEST1, RNF181, HSD17B10, PTK2, GUK1, BLTP2, ADGRE5, EIF3H, USP14, GET3, PTPN22, ZFP36, DYM, RLF, BLTP3B, SNTB1, FAM13B, BRD2, MRPS24, PIK3CD, BSG, RBL1, VCP, BTAF1, MAPK8, GIT2, SELENOH, VCL, SKP1, MPV17, TMEM176A, MACO1, RAB7A, RP2, MYH9, SHISA5, PRKAR1A, SPAG9, FNIP2, NME2, ATM, BRWD1, MARK3, PPP4R2, WASF2, ARID1A, VPS13D, RAB24, VRK2, CUL1, CD46, ETF1, LTB, PPP3CC, SLA, SUMO1, PUM2, PNPLA8, PPP1R14A, CLIP1, AFF4, GLUD1, MCUB, STMN1, TAF2, MDM2, CTSB, TUBGCP3, CDC73, LY96, WNK1, HNRNPM, CLINT1, NCOR2, CA5B, PRKDC, NFIC, EFTUD2, CCSER1, CAPZB, PREX1, ARFGEF1, TMSB10, JUN, RBM3, AGFG1, WARS1, DENND6A, TOP1, HLA-DRB5, HCLS1, UBE2R2, SNX9, RUFY1, STARD7, CD55, HSPD1, NUBPL, HNRNPAB, RBM17, RC3H1, EVI5, RPN1, ACAP2, ATP5MK, PIP4K2A, TRIM22, MAP2K2, GAB3, DDX24, PLXND1, APLP2, ARAP1, UBE3C, RPL31, IL32, MAPK1, PIK3CB, RPL10A, EIF3A, LRRC8D, SPPL2A, CHCHD3, UROS, DIAPH1, USP33, ALAS2, IFNGR2, TRAPPC6A, USP4, MTREX, ZMIZ2, TOMM6, UNC93B1, GZMB, ARID2, USP36, MBNL1, CYRIA, HK1, ABR, TMEM181, POLR2J3, TMEM179B, CREBBP, TNFRSF1B, ANP32A, RASSF2, PIP5K1A, LMNB1, SCO2, GIMAP4, CD4, PIAS1, TTC7A, NAGK, PAG1, EML4, CYB5R4, LGALS3, ZMYM4, CELF2, AUTS2, BCL2, RIPOR2, PSTPIP2, MAP4K4, THEMIS2, NFKBIZ, TUBA1B, HNRNPU, ABHD2, N4BP2, GAS7, RIF1, PGD, RBM47, RNASEK, CDC42, NEU1, SMAP2, CCDC47, YEATS2, MAN2A1, UBE2H, MADD, CD74, UBXN11, RABEP1, CTNNB1, DMXL1, GM2A, TRPM7, DHX38, NUP98, RBP7, RPS6, NIPBL, GLS, PABPC1, PAXX, TRIM14, KLF4, POLR2J, SPI1, RPL18A, TYK2, GNA13, COMMD3, SNRPE, SNX29, TRIM25, HSPA1A, CFP, ATP5ME, MT1E, NPTN, CD44, RAB3GAP2, RPL28, RAPGEF1, DNASE2, AVL9, RPL11, PSMA2, ATP13A3, ANKRD28, HLX, RPS6KA5, UBE2E2, CLASRP, DENR, INPP4A, ZFP36L2, IVNS1ABP, ARSB, OSBPL9, SLMAP, MLLT10, ATF3, OGA, KPNA3, DHX15, IRF8, SF1, CA2, CEP128, MEF2D, MCM3AP, RPL35, PHIP, MBP, GIGYF2, ATP6V0C, STAG1, PSMA1, PISD, UPP1, STAT6, FNBP4, GPRIN3, YBX3, DEK, ARIH2, EEF1B2, TOM1, GFPT1, RAB6A, LMNA, CD83, EREG, RC3H2, RPL13, NPM3, CSNK1A1, DOCK8, NAMPT, OAS2, SP1, ZFAND3, IPO7, BRD4, TXNL4A, RREB1, SMC1A, ZFR, CFLAR, IKBIP, HDAC4, NDUFA3, PSMB7, XPO1, CNOT6L, ERBIN, DUSP2, DGLUCY, RPS20, USP48, TMX4, ATP2B1, RNF138, DAPP1, SH3TC1, TMEM62, FBXO34, TXNRD1, KDM5A, IRF2BP2, AHCYL2, FAM193A, ACER3, TMA7, RAB27A, RAP2B, ACTN4, PSAP, TLK2, SDF4, LIMD1, CBLB, HNRNPA2B1, MRPL34, KCMF1, EIF1AY, FOXO3, CEP192, MYO9A, NRDC, LONP2, ARHGAP5, TSC22D3, TMSB4X, PLAGL1, RSL1D1, WAC, RHOB
Column: 41591_2025_3623_MOESM3_ESM.xlsx-Supplementary_Table5-Unnamed_56

Paper: PMC12176642 (part 7 of 10)
